Gene lists read by software from the paper's tables and supplementary files (Rummagene). Names were converted to human gene symbols, whatever the organism studied; row order is not kept.

Genes (1399): LPCAT2 MRPL27 RPS20 XDH MRPL52 RALGAPA2 CDC42EP4 ZEB1 SRXN1 NFKB1 STX3 HOOK2 MID1 TPST1 NOC4L MAPKAPK2 MINPP1 OCSTAMP VCAM1 ATF3 GPR108 THRB ZSCAN29 IL18 HIF1A NT5C3A RAB5A PTPRO DUSP2 TMED8 GPR162 PDE1B YIF1B FYRD1 DYNC1H1 BCAR3 OSGIN2 RILPL1 PGAM1 MSL3B B3GNT5 LMO4 ARF4 RCAN1 GTPBP2 WASHC3 NFKBIB TRIOBP NECTIN4 MRPS28 SAR1B ADGRG6 MSR1 SCARF1 XRN1 DUSP28 FNIP1 SDCBP RMDN3 CDKL5 SLC6A12 RTN2 AHR NUPR1 FPR1 TMCO4 INHBA ATRIP SLC30A6 COMMD9 IRF9 TMED1 GATM NOCT FNBP4 PROCR RPS23 BID PDE2A MED13 AXL BIRC2 TRIM26 RPS28 CARHSP1 SLC9D1 RANBP2 PARP8 TMBIM4 SLC49A4 TIFA PIK3AP1 RCN1 ABCC5 MVB12A ASNS FBXO6 GBP6 IL27RA RARS1 HTRA1 TMEM128 RRAS2 TMEM171 FABP4 NAB1 VCAN NOS2 ANXA7 NME2 IAH1 RNF115 CXCL16 IFI44 NGLY1 KATNA1 IGSF9 UBC HSPA1A ENDOD1 SERTAD3 EDN1 SEC13 MPP7 MRPL21 HBEGF TNN IL27 PPFIBP2 CXCL2 COX4I1 AIM2 FCGR1A NDUFB3 DCLRE1C RPL26 PELI1 PHC2 AHSA1 MOB3B APAF1 USP42 AGPAT4 CDHR4 SDC4 LHX2 ADAM17 PDCD10 CDS1 GPR141 PGK1 INTS12 HAX1 AIG1 TXN AMPD3 NDUFA9 HMOX1 RGS2 DUSP4 MITD1 ARID4A ATP6V1F HINT2 WDR43 ABLIM2 CLEC7A IRF5 PEX16 PVR RPL36 DIRAS2 TLR7 CD55 RAB10 CCDC86 ARMC8 CCL22 TRA2A NMI TIMM23 GDF15 HINFP SGK1 TRIM6 ARHGEF3 TMEM178A PPDPF ADAP2 SNW1 CHST1 PDE4B NFKB2 IL2RG PKD1L3 RAP2C PPP2R5A TENT2 FEZ2 DAPP1 RFFL VPS54 F3 IGSF11 ABL2 ZCCHC2 RPS15A PPA1 CYSLTR1 DCP2 CYCS POFUT2 FLT1 MSRB1 GBP7 PIM1 IGSF6 RPS10 PPP2R3A CLIC5 CYBB CITED2 STX6 MEFV FOLR2 ITGB1BP2 CAV1 HRH2 IL10RA ATP6V0A2 JUNB ZC2HC1A ANKRD28 SMC1B SLC28A2 TMEM176A SDAD1 CASP4 CLEC12A RALGDS PDZD11 GALNT7 SNRPD2 NPC2 FXYD2 TOP3A LZTS2 CSF1 MALT1 PCGF5 TMEM100 ATAD1 TLR2 NAA25 SYK SOD2 ALPK1 BLNK INPP1 SSR2 COL18A1 M6PR MCL1 SLC39A4 LGALS9 NCF4 EPHA4 IRAK2 MITF KARS1 POU3F1 LOX GSS RPL23 PSMA4 GGCT GADD45B PSME2 SAV1 PRDX2 RHOC PRDX1 CD69 CHCHD2 SLFN5 IL17RD EVL PLAAT3 APOD SRGN ABR ACOT9 NFKBIA MAFF MINDY3 GBP5 GRINA CSRP1 NDUFC2 RPL38 RPS18 DENND1B TRIM14 SCFD1 STAP1 SAT1 BACH1 PRDX6 SERPINB9 SGK3 DTD1 PSMD4 BRD2 ALDH1B1 AFP PARP3 TMEM67 CXCL1 RUMY1 NDUFA1 NSMAF OAF WSB2 HIVEP2 IL1A PCYT1A CCL2 AOAH XKR8 TBC1D1 RGS16 UNC80 STK40 NAP1L2 UCHL1 CACNG8 CHAC2 EXT1 LRRC63 SGMS1 CSTB CLCN7 PCSK1 ESD ATP5PO TMEM170B PIGV LIMS1 LGALS3BP PFDN4 PCSK7 SLC15A3 CARMIL1 SELENOW SPTY2D1 KPNA3 MTHFD2 RHBDF2 HPSE CSRNP1 EIF6 YIPF7 BCO2 HSPE1 ABHD16A DCTN3 TNFSF10 SMG7 ELOB ETV3 STOML1 YTHDF1 LAMTOR3 RAB20 CHIC1 RUFY3 DNM3 MORC3 EPSTI1 PIP5K1A MLLT6 TREX1 JPT1 ARL4A PTCD1 TXLNB CTSC RBM7 LZTFL1 CCDC50 LGALS3 NINJ1 BRI3 PCDH7 PARP11 STARD3 SLC16A10 NPY TMBIM6 TMEM147 USF1 NOD2 ADRA1A PTGS2 CCRL2 HAP1 TANK GPSM2 PLPP1 VAMP8 RNF4 MUL1 DTWD1 PLAUR BDH2 ATP13A1 SSC4D IFIT3 DOCK10 SERTAD1 SVBP CDK6 GSDMD SASH1 CFB GCH1 CALCRL PSMA3 UBE2L6 DENR SEMA4D COL9A3 BIRC3 SLCO3A1 LSM7 LILRB4 NOX1 EDNRB MARCKSL1 SOCS3 RNASEL EBI3 UPP1 NR4A3 ADGRL2 RAB11FIP4 TBK1 COX18 HERC6 GNG11 RPS6KA2 FAS CEP350 GTF2F1 RND1 MRPL57 LY9 MED30 SLC7A2 SLAMF9 ELMOD2 ABTB2 NOP10 SLC25A37 DTX3L EZR XCR1 PRKCD XRN2 NDUFA2 NFKBIE MOCS1 SH3GLB1 OTUD5 UQCR11 IL13RA1 MDM2 CHST7 TRAF1 INSL6 CTNNB1 HP GLRX CCDC25 PSMB3 NDUFC1 COX6B1 ACER2 TRAPPC3 CYBA GNA13 ARL6IP1 ITGA4 MED21 GOLGA3 PDE8B ANXA5 GNA15 CXCL9 PLEK AFTPH PSMB4 CREB3 KLRK1 PIK3R5 PFKP NFIL3 CHMP4B AIDA DTX2 SNX22 RSAD2 MTMR6 PEMT ISOC1 ASCC3 LRCH3 MIER3 ICAM1 SLC15A4 TCF4 BAX MXD1 SH3TC1 AK4 TMEM192 CPD MAP2K1 RPS6 GADD45A PTPRJ RIN2 UBTD1 C3 TENT4A NOD1 CCDC122 ATP5F1E PLEKHA4 IL36G P2RX4 MTHFR COPS9 KYNU MED12L SLFN12 CD38 DDX4 TIPE3 CRBN TNFAIP3 TDRD7 SLAMF8 RPS17 GAS2L3 PSMA6 GCA TBC1D7 IFIT2 BTF3 RIOK3 IFI35 PTGES RASGRP1 RNF19B TPBG SPI1 SH2D6 JAK2 ATP5MF TNFRSF14 RPL22L1 STAT2 FNDC7 STAT3 CASP8 B3GNT2 PSMB7 DST DYNC1I2 COX15 IKZF1 TMEM26 TGIF1 GPR84 CD48 CPEB4 LCK OAS2 TOMM22 RNASE6 HEMK1 EHD1 FOXP4 ORAI2 CXCL11 TLCD1 TES RALA MRPL54 NLRC5 NUDT13 GNB4 SLC7A7 FIS1 IFITM3 MRPL46 ST3GAL1 IL20RB NUB1 LCP2 FBN1 NLRP3 AIF1 FDX2 CD302 RIOX2 LILRB3 SIGLEC1 IFIT1 RPL41 TARM1 ARG2 PDE7B PML ATP5MK ASS1 CASP12 TET2 ISG15 TNFRSF9 TNIP1 PPP1R15B PRRG4 RNF14 CFLAR TM4SF19 ZNF319 P4HA1 B4GALT5 COX8A CP SPRED1 POMP PRNP CYSLTR2 SLC22A4 ZC3H12A FAP TNFRSF12A ACER3 ACSS2 PHF11 EMP3 CHURC1 CLEC6A NEU3 MOCOS RNF135 MMP14 IRF1 IDNK ELOA B2M PHACTR1 TYK2 RACK1 S1PR2 RHOH MYD88 ACVR2A TSPO SAMHD1 PNP MARCO MVP MGST3 CLEC4E DCBLD2 CALHM6 KCNAB1 RRP9 NDUFB9 BEND6 PHLDB1 BCL3 VIPAS39 HIVEP1 EGR2 PTTG1 CAB39L STX11 STX16 S100A4 PRND RELB CLEC2D MS4A7 LAYN NDUFA12 GPR68 SLC25A22 ATP6V1E1 SPATA13 KEAP1 ZMYND15 PPP1R15A MANBAL HCAR2 HERPUD1 SLAMF7 H2AC25 CDC42EP2 RBBP8 SLC23A2 IL10 NAA20 ANXA1 IL15 PLEK2 DPP7 DNAJC15 PTCHD1 SLC30A4 WDR37 PIK3IP1 JARID2 ST6GALNAC4 CAPG RABEPK GBP2 VRK2 MRPL11 JAG1 ACOD1 FMNL2 ADAMTS6 FLRT3 CASP1 SLC11A2 TOR1AIP1 PSMD10 TAF7 RIPK2 HSPA5 EEF1AKMT1 SPP1 NCK2 METTL6 IRF7 COL4A5 MIF4GD NFE2L2 IFT57 PSMB8 AKR1A1 PDGFB ACYP2 ACSL1 SP100 EEF1E1 LYRM4 SAMD11 CD86 MNAT1 CCDC88B TXNRD1 RIGI IRGM CD200 TMEM229B VCPIP1 ARL5B MED27 GPR18 PMPCB MTMR11 IL18BP VASP NECTIN2 VPS28 TNFSF9 RFX5 PARP9 ETNK1 TNFAIP2 IL1RAP EMP1 CACYBP AGBL5 PLSCR1 SLC39A1 CYB5A RAB9A PTAFR OAS3 DAAM1 SMS EDF1 AZI2 RPE SOCS7 PNRC1 JAM2 ARID5B DHX58 LRRC4 IL7R RAB12 KLF7 MED28 BBS10 DNAJA2 PRR5L CXCL3 RPF2 HK3 BHLHE40 ZC3HAV1 NR1H3 ATR STARD3NL ITPR1 MYBPC3 S100A10 MTPN SGTB FABP3 ADAMTS4 NDUFB6 LRATD2 C2 GBP3 GLIPR2 RBX1 MGAT4A GCNT2 CHRAC1 CD14 LANCL3 SLC38A7 HMGN3 TAL2 MAP3K8 CASZ1 ATP6V1D SERPINB8 LY6S FBXO40 SLC2A1 MDFIC RNF8 MEX3C ANKLE2 BST2 PIK3R6 SLC24A5 ZBP1 ADHFE1 ARMCX6 XAF1 FNDC3A NAMPT ZNF697 TLK2 PHLPP1 GRIPAP1 PSTPIP2 PARP10 VEGFC HCK POP4 ODC1 IL23R MX1 ERAP1 USP18 CCNJ CIAPIN1 SLC2A6 MORF4L2 RGS1 P2RY13 SNX2 GPATCH3 GYPC GLA AFF1 CD82 RASSF4 TUT7 HTR2A CUL1 MARCKS GSAP TRIM13 KDM6B PSMB10 FZD1 PGF COL11A2 SLC25A28 KREMEN1 COQ10B BMP2 DLL1 UGCG ARHGEF37 FAM133B PALM2AKAP2 CMTM6 C3AR1 SNX20 NADK SOCS1 SNX10 DRAM1 SMOX ALAS1 CLEC4D CD72 PFKFB3 GBP4 RAB3IP VPS37C WARS1 ZC3H12C PLCL2 FRMD4A SLC25A12 PLAGL2 CPNE3 PRDM1 FAM53C DSE DCK TMEM219 CD47 CHIC2 IKBKG SLC4A7 TFEC RAB21 CMTR1 FGR MIF FABP5 DCSTAMP S100A6 ST18 ZBTB5 ISG20 KLF6 PTPN2 ZNG1A FAM20C MOB3C BCL10 PNPT1 RAB11FIP1 CISD3 RNF149 CCNG2 ACP2 NFXL1 RPL37A ST3GAL3 BFAR GET3 MYCBP2 SUMO1 ST3GAL6 NDUFA13 GSTT1 TREML4 CPSF2 ARL5C PAPSS2 FOXRED1 IL15RA CD274 JDP2 TNF CST7 GHITM TRMT61B SNN ADORA2A NXPE3 GTF2B ERAL1 RNF34 CCL3 CNP GPR132 UBXN11 SAMD9L ZHX2 LGALS8 AGRN DAXX SPIC IER3 PPM1K GABARAPL1 USP12 DIO2 TMEFF1 ZDHHC18 RASGEF1B MAX KRIT1 SLC12A9 NUDT9 STK38L CEPT1 PLA2R1 PTGIR SESTD1 FCF1 ENPP4 MTDH CCNL1 TM4SF1 HMOX2 PLEKHF2 EIF3K BATF2 COL19A1 PPIP5K2 STIM2 MPC1 MORN2 GSTA3 ANKRD33B CRPPA APOOL IRF4 CSF3R CTSZ TOR3A TRAFD1 TAPBPL OPTN TNFRSF1A PLEKHO2 ADAMTS1 CEBPB RGL1 CXCL10 ATP10A NR1I4 PSMB9 SP140 ATP6V1H TXK TLR1 KIF5C UBE2F FCGR2B RYR1 SRGAP2 AMN1 ZC3HC1 OLR1 PI4K2B ICOSLG TMEM134 COP1 TNFRSF8 SCIN CMPK2 LYRM1 PARP12 TNIP3 LIPG SLC6A4 RPS7 DBNL PLEKHM3 CD180 CD83 TNFRSF1B MRPS18C SETDB2 RABGEF1 GMFG ITGB8 GBGT1 HSPA1B MLKL HVCN1 COMMD1 TLR6 GADD45G FPR2 SNRNP27 MOCS2 MTTP RBPMS IL12B COX5A LY75 RNF213 MRPS21 IL6 CIAO2B RAF1 PSME1 CH25H OTUD1 ST7 TREML2 STING1 RILPL2 FGL2 ANXA4 STAT1 HIVEP3 PSMB6 CERKL DYRK2 TOR1AIP2 MX2 ASB13 UACA MED31 TAPBP ELL2 HSH2D LY86 GEM PYHIN1 CLCN1 ANGPT1 LYN ABI1 SFN EVI2A LRCH1 PRPF38A DNAJB6 ARID5A LPAR1 EIF2AK2 ATP6V0B PARP14 ZEB2 GRAP SERPINE1 ZFAND5 LIPE MET CLN5 TIMD4 PGAP2 TNFSF15 RTN1 FBXW11 SLC13A3 CCDC39 IFIH1 CUTC POLB FBXL3 ZNRF1 PLEKHA2 CRLF3 CYFIP1 SWAP70 CCT3 MTM1 KMO DDIT3 PIWIL4 ART3 ENSA CAMKK2 KDR PGS1 AKAP12 REL AFG2B TENT5A TAGAP NDST2 TMEM184B PPP6R1 RNF24 OGFR ITGA5 PCDH18 TMEM176B TNFSF4 CERS6 SRC TOX4 MTX1 SEC23B LY6E IGSF3 COPS8 IL21R MCOLN2 DEGS2 UBE2E2 MRPL4 SERPINB2 PDK3 PLK2 TRAPPC2L RAPGEF2 P2RX5 RBM43 TPM4 RAB22A MMP13 MTHFS FNBP1L N4BP1 PLOD3 RPS12 NCOA7 TNNI3 SLC31A2 IL1B MRPL30 TMEM38B UBAP1 COX7A2 CAPZA2 LPIN2 TAP1 PPFIBP1 TRAF5 SOCS2 TXNL1 TRIM56 KRCC1 NAT2 ARL2 ZNFX1 BUD31 NCK1 P2RY14 DUSP16 DDX60 FXR1 IKBKE CMKLR1 PHIP H3-3B WHAMM TMEM68 MAGOHB ITPKB TRAF2 IGF2BP2 PPP1R11 MGAT1 SLPI ZUP1 PLPP3 FZD5 CEMIP2 SDC1 CHST15 NFKBID TRIP10 RNH1 CCL7 IFRD1 CASP7 AGTRAP SLC44A1 TRIM17 EAF1 RPS2 TMA7 TXNDC9 HDC ADORA2B COL27A1 DDHD1 TBC1D13 BATF ODF2L RNF139 RASA4 DENND6B LAD1 NFKBIZ CDKN2B SAMSN1 TIPARP SP110 DUSP10 STARD5 IFT22 CREB5 KHNYN LPXN GRK3 GAS7 MPP1 SQSTM1 SLC7A11 PSMD8 ARRDC4 HMGA1 RNF114 AK2 FLRT2 TTC39C ECE2 SCHIP1 CHCHD1 GDPD1 SAP30 NDUFS4 TNFSF8 CCL4 SMPDL3B MTMR7 TRIM25 PDPN TLR3 USP25 RPS4X PARK7 CD52 OGFRL1 GLIPR1 KLF8 IFNB1 F10 KYAT3 SLC25A17 CD247 RTP4 IL1RN DDX24 ADAR PEBP1 PRDX5 PSMA2 PPP4R2 LRRFIP2 ZBTB32 TMEM140 MOV10 CYRIA EYA1 TAP2 FNIP2 ZSWIM4 FLNB RSBN1 MRPL39 CIITA STOM TLR8 RRAD PRKX TENT5C MTMR14 SLA2 RAB29 SLC17A8 PTPRC UBA7 ASAH2 MAFK HSPA1L MNDA OASL GBE1 ZC3H7A F11R MYCL PPP1R12B FPR3 IL7 CLEC5A YJU2 CD40 TMC3 PSMA5 RNF31 TCIRG1 ATP5MC1 PSMG4 NRP2 FBXO4 SLC30A1 CCL5 CLIC4 TRIM21 PLEKHN1
Column: 41467_2025_64407_MOESM5_ESM.xlsx-gene_lists_oxi_red_byst_24h-Unnamed_3

Genes (300): ITGA9 DPY19L3 BRCA1 MCM2 XKRX GLRX INPP4B CENPM CPLX2 SYCE2 ETHE1 CELF2 PKMYT1 KCNA2 GPR55 MCM6 ZFP36 LGMN STAC3 SELENOW CASTOR2 ST3GAL6 TESMIN UNC13A CD4 INSL3 GINS1 GATM CCL8 HFE EPOP DTL CHAF1A NEURL1 PRSS16 CTSF HMGN3 ARL4D NTPCR CMSS1 CXCL13 SFXN5 SUSD1 TF LANCL1 CLEC12A TUBA1B MMP9 ARHGAP27 TIMELESS TMEM86A IL2RA CD5L TCTN1 RAVER2 AIF1 GARNL3 PECAM1 CHTF18 TK1 TASL UHRF1 PBK HOXA4 ABCC3 PITPNC1 RAD54L TSPAN33 PIGZ TMEM51 TMEM131L ERMAP SLC12A5 PCLAF LPAR2 PRICKLE1 CD244 BCO2 MCM7 GSTT1 FANCI COX4I2 RNF145 MCM10 GINS2 CX3CR1 CAMK1D JAK3 LRFN1 PAQR9 CABP4 BARD1 STMN1 CCNE2 NEIL3 SDC3 GGN IRF7 PLAAT3 CFAP410 TRPM2 UNG GAB3 FGL2 ITLN1 FCGR1A TNFSF13B NR1H3 SESN3 CCDC34 POLD1 SNX2 DYNLT1 CD72 TNNI3 MARCKSL1 TMSB4X LRR1 CCND1 TICRR MAP2K6 MISP MUC2 ITM2C FBRSL1 CENPH C19orf38 MARCO KNTC1 PPBP PDCD1LG2 FSD2 SVBP CHEK1 LTB C4B NPFF RIMS3 RNASE6 TMEM171 ASB2 SMC1B POLE FANCD2 CALHM6 NECTIN4 ETV5 LIG1 FOSB IL23R NFATC2 SEZ6L2 KIF14 OGFRL1 C1QA DDX11 RASGRP2 FAM110B FHAD1 C2 TMCC3 APOE MXD3 PALB2 CABYR TAGAP RPA2 KLF10 CIART TMEM88 MCM4 SP110 PDXP SDC4 RNF180 CD300E GMFG BANK1 PTP4A3 ORC1 NME4 DMWD PLTP PTPN18 PTPRM ACTB ITGAL PAK1 SLAMF9 SLC13A3 LY86 STAT1 SEMA4C LBH FCGRT PNP GPR65 SLA2 ESPL1 STAB2 MFSD6L ATP9A CYP46A1 GPR18 CENPS CYP4F3 SLC39A13 PLEKHG4 SIGLEC5 HEBP1 RNFT2 CPQ ARHGAP4 RIPOR2 SH3BP1 PRXL2B SIGLEC1 ESCO2 CD55 TNFRSF11A CDH5 SSH2 PLA2G4C INKA1 ASCL2 SLC25A10 LFNG CD52 PTGES3L VCAM1 CFP RAD51AP1 C1QC RUNDC3A SIGLEC12 LRRC4 UST LMNB1 NOD1 FOXP1 ASF1B PRSS50 SIK1 DSCC1 ZNF467 TXLNB GTSE1 CDC6 MARCKS LST1 SLC7A7 SELL STK39 DNAAF3 IL18 NOTCH4 ADRB2 AURKA CSAD GPR84 SELENOP TMEM273 CCND3 DUSP2 TCF7L2 PLOD1 MCM3 KLF2 MCM5 POU5F2 CNP CKS1B DNASE1L3 CTSC LIMD2 KCND1 CLSPN FAM107B ANKRD13D DMPK UNC93B1 KIF2C ITGA10 NSL1 E2F7 SUV39H1 NDC80 MAF EMILIN2 CELA1 FIGNL1 IL15 TSPAN3 NECAB3 VAMP5 RAD51 MAJIN VASP POU2F2 NCF1
Column: 41467_2025_64407_MOESM6_ESM.xlsx-gene_lists_MtB_AM_IM-Unnamed_1; 41467_2025_64407_MOESM7_ESM.xlsx-gene_lists_AM_AMinf_red_oxi_exc-Unnamed_1; 41467_2025_64407_MOESM8_ESM.xlsx-gene_lists_MtB_M1_M2-Unnamed_3

Genes (889): NDC80 NCOA4 KNTC1 SACK1D CDC42EP3 IGFLR1 SLC39A2 FKBP9 CENPE DNAJC9 RIN3 NEK2 CTNNBIP1 STMN1 FOXM1 PRR15 TANC2 ARSG CCNF LAP3 DBI CLTB CDCA3 TLR8 PKIB BEST1 CELA1 ANO10 KCNN3 APOC1 KIF22 STK39 PLA2G6 PMF1 TSPAN14 POC1A PLIN1 MAD2L1 CNR2 TALDO1 RPIA CMAS SPINT1 PNPLA8 RPS4Y2 PNPLA7 REXO2 TTC8 NUDT2 IDH1 CCNA2 RRS1 AURKB POLE CAV2 ARHGAP26 LIPT2 RRM2 TRAIP H2AX PXMP4 GMDS LANCL2 IL20RB INSR FBXO5 CCDC91 GSTM4 FBXO32 STAP2 LRP4 SLC9A4 ANGPTL4 FANCD2 BTBD6 NQO2 GPR15 ABHD14A IL27RA PIR MYO6 CAV1 BCAR3 BUB1 GINS1 TJP2 CD164 MCM10 CPT2 RNASE6 CDKN3 FYRD1 OPLAH VKORC1L1 TMEM151A TRIP13 NEIL3 TACC2 ALDH18A1 SIRAL1 ZCCHC14 CDC45 HAUS4 CD2 SGSM2 ESCO2 BORA RANGAP1 COLGALT1 MTHFD1 TIPE1 RPL3L XRCC6 CYB5A CREB3L2 NCAPG MCM2 MMP2 TNS1 PAQR4 SNX9 MARVELD1 SBK2 ALAS1 GNA15 PECR RFX2 PLCB1 THRA PERP CMC2 ATXN1 ARHGEF12 DHCR24 PRC1 MAN2A2 ADGRG1 CCBE1 TTK CEP68 CENPW GALE HEBP1 POLD2 CXCL14 CDR2 TRIM29 AK3 AFAP1 CDK14 PRUNE2 TK1 LRRC75A CCNB1 SHQ1 TSPAN5 P2RX5 WDR12 DOLPP1 MCM5 KYNU PPFIBP1 IL12RB2 CHAF1B FUCA1 EME1 ACADS LIPH IL1RAP KIF4A MTAP GRAP2 RILP TSHZ1 HSD17B4 GGACT PCYOX1 TGFBR2 YDJC SYNPO CH25H DENND2A LRP12 PPP2R1B MTMR7 CHPT1 CDC42BPA RAB3D AMMECR1 DSCC1 PDE3B SLC52A3 B3GLCT CBLN1 ACOX1 CD101 APEX1 FKBP11 CEP78 FCGRT VSTM2A SLC35H1 NRM SFXN1 PRR11 BRIP1 CXCL1 KAZALD1 NPL SLC17A9 ADGRL3 ADGRL2 NT5E CDC42BPB DEPTOR PABIR2 SAE1 ACSF2 CDC7 OVOL2 PRXL2A PIMREG CCDC88C FLVCR2 PRIM1 NCAPD2 MGAT4B NEURL1B ITGAX FUT7 MMS22L TLE1 QPCT EFEMP2 CYB561 ARHGEF39 EZH2 RAB34 SRM LEPROT CENPA MAP6 LIPN TPX2 NEDD9 CDCA2 CCDC34 GPR55 AREG MSH2 ARHGEF6 UXS1 RPUSD3 CYB5R3 FRY MAOA P2RY13 CENPK MGST3 MAPRE3 MICAL3 MAMLD1 ENPP5 LILRA5 TMBIM1 CTPS1 LZTS3 ASB4 FAM89A C1QTNF12 EMILIN1 RPP40 RGL3 MCCC2 WDR76 DHFR CDC25C ASF1B QDPR MVK ABHD5 CPED1 CD33 IRF4 MCM3 ATP6V0D2 FZD7 RAET1E CRACR2B CYB5B GPT2 ABHD12 VKORC1 FFAR4 CD82 CIB2 MAGED1 DSEL SNX7 VRK1 TCF7L2 FLT1 GYG1 MGLL SERPINE1 WDHD1 RAB19 RAD54L TCHH ERCC6L CEP57L1 ENTREP1 PLP2 FARSB ALDH6A1 NUCB2 PALD1 VSIG8 MTSS1 COMT C4B COPZ2 SMC4 MEIS3 ETFB RNF180 PRDX1 SLC25A15 EPCAM TMEM41A TMTC4 HINT3 ADCY4 TTC21B RAD51AP1 MELK CD81 DEPDC1 B3GNT7 ENC1 SORBS3 NUSAP1 PMEPA1 RRM1 SLC39A11 ADRB2 EHHADH SLC67A1 F11R HIP1R H2AZ1 RAB44 CAMK2D CENPN RPA2 ZRANB3 OLFM1 ISYNA1 SULF2 GLUL PLD4 DUT MMP19 SORT1 VARS1 TCTN1 WWTR1 S1PR4 BIRC5 ACOT2 RPA1 HDDC2 SPC25 JADE2 RHOC DNAJB13 CHAF1A GMPR CDKN2A FPR1 AGPAT3 PRPS1 SPEG ENGASE DHCR7 F7 LEPR DNPH1 TREML4 TGFB2 UHRF1 HAUS1 ABHD3 RCC1 CCNB2 MMP12 BCKDHB LTC4S RHOF FSTL1 CDCA7 GPCPD1 DIPK1A STAC2 CEP170B ST7 PBK PAIP2B CYP51A1 IFT43 NUF2 SUCLG2 CTSC BHLHE41 TFEC TMEM154 EIF5A SPATA24 NCAPD3 PLS3 LYRM4 PHGDH SPC24 MYBL2 SUSD1 BMP2 NR2F6 CLEC1B CLEC16A SLAMF9 MOB3B SH3BGRL2 MYC RACGAP1 ARHGEF40 PLPP1 RAD54B MAG DOCK5 DHRS7B LY75 TIMD4 NIPA1 ARHGAP11A MCM6 MIS18BP1 ATXN10 MICAL2 SMAD1 FUOM ACACA CD9 SHCBP1 STARD5 ADHFE1 GTSE1 TIMELESS MR1 RAB29 CDH1 RAMP1 HIP1 CDK1 CXCL3 PROS1 LRG1 EHBP1 AK8 HACD3 PDIA5 NXT2 AURKA RRAS2 MCTP1 SEC14L2 SLA CHPF ADAM33 CISD1 PRIM2 HMGN2 ALG8 GPR176 LMO4 AGAP1 PLXDC2 CDKN2C HMMR TARS3 LIG1 CEP128 NAPRT MTFR2 TBCA FDPS UNG BMPR1A ZBTB32 FKBP5 HMGN5 CTTN ACY1 FDX1 CKS1B NAGA FIGNL1 B3GNT3 MCM4 LYPLAL1 MGMT SMYD2 DIP2C TLCD3A CAMK2G SELPLG POLA1 CNKSR3 GCNT1 ATP6V0A1 DLGAP5 TIMCC PATJ TOP1MT CLMN RNASEH2A NDC1 E2F8 ABCD2 TMEM143 SLC22A17 ACOT1 ZFPM1 SPATS2 INCENP FAM78B SLC29A1 SMC2 CTSK BDH1 UBE2C PTGR3 H2AZ2 ARHGAP39 ANXA2 KIF20A EML6 LSP1 ESYT2 EREG CAPN15 FAM135A EID2 TOP2A KIF11 PLCB2 UCP3 RFC3 LHX2 UNC119 TMEM150A NAPEPLD ATAD2 GOLIM4 HSPA12A PDLIM1 CHEK2 NUP210 RARRES1 S100A1 KAT6B ITPKA GOLM1 C2CD2L KRT79 IL36R SLC41A2 OAF CD36 LIPA CKAP2 CCHCR1 PKMYT1 LRRC27 ABHD14B ARHGEF18 ZWILCH TECR KLHL6 KIF2C RND2 SYNE2 QSOX2 KLHDC4 E2F2 PFKFB4 FASN SGPP1 KAZN METTL13 SLC9A7 PSAT1 DPAGT1 LPIN1 PTPN12 CBR3 CENPI CCND2 CDCA7L ADK PYGL TCF19 ECHDC1 TMEM64 CPPED1 CX3CL1 GPSM2 DAB2 XRCC5 CCDC88A RIMS3 PON3 MYO19 TTYH2 RAD51 MYO7A ADARB1 PPARG CTSD CRYL1 PLSCR1 ECI2 NET1 OLR1 NIBAN1 CLEC7A RASSF4 RPH3A THYN1 PELI3 HACD1 MASTL PTGFRN CENPH KYAT3 GPR155 AMZ1 ACVR1 TAF4B MICAL1 TBXAS1 TMEM97 PLD3 ADCY3 NCAPH SPINT2 APLP2 KIF18B HSD17B7 SLC6A4 MEGF9 DSTN TMCC3 C2 DCBLD2 KIF15 NUDT19 VOPP1 HADH PNPT1 KIFC1 BLVRA WTIP AXL TROAP THOP1 STIL PACSIN3 PROM1 CIDEB OCLN ABHD16A METRN KIF23 TUSC3 CTSF CORO2B MSMO1 MYADM HSDL2 RUFY4 KCNE3 CCND3 SCARB1 MARCO MRC1 PDK2 TACC3 PRDX4 CDCA8 CLSPN BEND6 NR1D1 HMGN1 CIDEC BUB1B PRPS2 PRKAR2B ADORA3 HELLS AFP CDCA5 IL18 APLP1 POLH IGF2BP2 OIP5 DTNB TUBD1 PSRC1 SORD LDLR PON2 SLC49A4 TNFSF13 COLEC12 KIF20B ENOPH1 CERCAM GRAMD4 METTL1 PDK4 RPS6KA2 GALNT3 CKAP2L ECT2 STARD4 CTNNB1 CCNY PLA2G15 ALDOC CMBL LAPTM4B SPIRE1 SERPING1 ZBTB8A SIGLEC5 CCDC80 GET1 TMEM216 IRGC ADIPOR2 S100A11 ALDH1L1 UCK2 ERC1 RAD18 MMD PHLDA3 PLK1 TRERF1 RNF144B DOK2 IQGAP3 SCD5 MRPS6 INTS10 PPM1N MREG CD200R1 NUDCD2 MAK PEX11A CENPV CDKL2 MARVELD2 CENPO ACAT1 UCHL3 TBC1D2 PDGFC MGST2 TMEM245 GPR137B ANXA1 PTGS1 QSOX1 ARSB CEP55 CXCR1 RGMB LSR CIBAR1 CD22 TMEM238 ENPP1 CRYZ HOOK1 FABP4 BRCA1 RDM1 PBX1 TCAF1 CDKN2B MB21D2 SIGLEC1 SLC68A1 HMGB3 TPK1 SPAG5 HVCN1 ABCG1 ARHGAP21 MCRIP2 BZW2 KPNA2 MRGPRE LMNA LARGE1 CCNE1 HMGCS1 MVD NUP37 CARD11 EMC8 VAT1 SLC12A7 ALOX5 LCK ALDH9A1 MCM7 SQLE CYB561A3 CENPQ LPL GAL KNSTRN EBPL SLC25A4 H1-2 LSS LIMA1 CENPF HR TBC1D4 TMEM138 HTR2C TNFRSF21 SIRT5 NLN PPM1J IDI1 DTL CRIP1 SH3TC1 NLRX1 ANKMY2 GDF15 CAT CDC14B GINS2 NAAA MDH1 ACAA2 MACROD1 TNFRSF18 GMNN UBE2T RPL39L CHTF18 SHMT1 ABHD6 SKA3 ACTN1 FAM181B LPCAT3 NCEH1 FFAR2 VASH1 ADCY7 SKA2 CD302 CAMK1 ULBP1 MCOLN3 KRT19 MFGE8 ATP10A ADRB1 KCNK5
Column: 41467_2025_64407_MOESM6_ESM.xlsx-gene_lists_MtB_AM_IM-Unnamed_2

Genes (745): CXCR2 DUSP16 SMOX SLC60A1 PDCD1LG2 FOXF1 CHST11 ISG20 S100A6 ANTXR2 TMEFF1 CD72 ZFC3H1 KDM7A KIF21B MARCKS MANSC1 TSPAN9 CPNE2 ITGA9 S1PR1 VILL CRYAB SEMA3C PDK1 PLTP TNFSF9 RNF144A DHDH CEACAM16 TEK CIART SNX18 MALT1 CLCF1 PLEKHG4 SKIL MS4A7 ITPRIP GEM SLC43A2 STAB1 LST1 NHERF2 TSPAN18 ACER2 C1QTNF6 GNG11 THAP6 IFI44 ORM1 ERG FHL1 HSH2D CDC42EP1 TRIB3 MMP14 FSCN1 WDFY1 SEMA3G ARL5C MMP13 RHOV TINAGL1 F3 OSM BNIP3 CCND1 ZBTB43 ATP1A3 MTHFD1L CABP4 CUL9 EMCN DEPDC7 ARRDC3 TNS3 SPARCL1 JAG1 CDKN1A CHD7 RGS1 CADM1 INPP5J C3AR1 TBC1D2B CLIC5 PDE2A ELK4 INSL6 KRT80 SLC6A12 PRX CXCL12 KHNYN RAPGEF2 ECM1 TIE1 IL6 CLDN5 TET3 HPSE PLA2G7 KCNN4 TLR1 CCL8 PDLIM4 PDGFA TPCN1 FMO2 PRKCB NSG1 NR1I4 IER3 PLEKHG2 DNAAF10 BAMBI NISCH RDH12 ST3GAL2 LBH CASS4 HEXIM1 EDN1 CEP85L CSRNP1 ZFP36 HTR7 GPR35 PLAU OTUD1 TMEM176A ZNF292 FOXO3 CYP27A1 DOCK6 APOE UNC93A DLG4 SLC26A11 ABCC3 WDTC1 TBC1D8 TLR9 ARL4D SPSB4 RASSF2 LYVE1 SLAMF1 VCAM1 HSPB1 HPGD CCL4 GIMAP4 DNAAF3 HPGDS TUBA1A TARM1 DNAJB1 MEF2D PAMR1 PLVAP TST NSMAF S100A4 IL21R TUG1 CX3CR1 PDE7B SLC11A1 OLFML2B NRG1 TSPAN7 CCL2 PCDH1 AGER AHR SH2D3C ARAP3 STX11 COL3A1 FCHO1 STX1B CPQ GPR18 CROCC TENT5C NR4A2 SLC6A19 JAK2 MXRA8 TMEM37 CCL22 TRAF1 LENG8 NFKBIA FAM20C NR1H3 LDHB PADI2 RND1 CKAP4 DTX2 PTAFR FLNB SLCO3A1 ANKRD66 MMP25 ARID5A PNISR INMT FCGR2B CCDC102A RERE LMBR1L REST HP LY86 TPI1 RIPPLY3 TMCO6 RSPH9 LRRC25 TAGAP STAT4 MAP4K4 FCRLB SLC29A3 TMEM204 UPP1 SLCO4A1 TMEM176B CASKIN2 SIK1 SMAD6 SLX4IP ARHGEF15 SRGN SOX18 RHOU ADGRF5 RASGRP2 TM4SF19 PLEKHO1 YOD1 SERPINB2 DPYS PLXND1 CD40 SLC37A2 OSGIN1 CHI3L1 HSPA1B ARRB1 DDIT4 NRGN ARL4A IL36G DUSP4 LYL1 PHYHD1 CYYR1 CRY2 TCEAL8 IP6K3 SYT11 FMNL2 RALGPS1 TNFRSF14 PTPN22 RHOB DLC1 ARHGEF10L ETS2 IGFBP4 TIAM1 MX2 ADORA2A SPATC1 TPM1 PLXNA1 SLC16A3 ABI3 BCL2 NFXL1 ETHE1 TEF AGO3 HSPA1A MDM2 MIF CHST1 GAS7 COL4A1 ITGB7 NDRG1 PRDX6 LAT2 SEMA3F C1QB PGAP6 SLC39A4 TIMP3 ZBTB18 MAFB PRKAR1B HTRA4 GFI1 GPR65 ARG1 ZFP36L1 TEC CXCL13 ASPRV1 GSTT2 MFNG AQP1 ADGRL4 FABP3 EGLN3 ARL4C ARID3B SLC40A1 GPR68 BMP6 SERPINH1 ATP2A3 ARHGEF37 KDM5B DCP1A ST3GAL5 S100A16 HGF CCL5 GAB1 KLRK1 ADGB SOCS3 MXD1 METRNL CSF3R GPIHBP1 IFNAR2 RUNX3 TSPAN13 ANKRD37 BTG2 SMAD7 RSAD2 OLFML3 SCARF1 PGK1 COL4A2 ITGAM C5AR1 HOXB4 IL10 ARG2 SELENOM MADD NINJ1 SORBS1 CAVIN1 MMP9 RGS10 CACNA1D SUCO BCL6 FGD2 SRC GJA4 CCRL2 THBS1 CLU SESN3 GYPC PSTPIP1 SEMA7A SCHIP1 DPPA3 NES NUAK1 GRINA HCAR2 RCSD1 EMP2 ENG SCN7A PCOLCE2 GBE1 LHFPL6 CXCL16 KLF6 SLC7A8 PPP1R15A IL7R GRAP HAAO TNFAIP6 SDC4 MARCKSL1 CYP4B1 IL1RN ADGRG5 RGS12 TMEM171 ZMYND15 IFITM2 LAG3 TUT4 FYB1 LYSMD3 SESTD1 RBM38 KDR RBPJ CDH5 EGFL7 ESAM NFAT5 GPR132 G0S2 UTRN RRAD KBTBD7 MTUS1 EFNB1 SELL TNFSF12 SLC4A11 NEDD4 ITPR3 DUSP2 RNF186 IL12RB1 FOXP1 MSI2 CLEC14A KANSL1L PDGFB MYLIP TJP3 LAYN TM4SF5 PODXL PECAM1 DDAH2 EPAS1 MGP SLC28A2 IFITM3 MCL1 NDST1 GPC1 TGM1 GDF3 MAF NFKBIZ TBX2 GPRC5A DOT1L NOS2 PGLYRP1 CKB IGFBP7 KCTD17 IL23A NEURL3 ABTB2 ITGA6 NBEAL2 LATS2 PTPRB JUN EHD2 SLAMF7 RUFY3 RALGAPA2 RGL2 TM4SF1 MLLT6 IDO1 C1QC PTX3 ZC3H12D CRIP2 PROCR BLNK MICALL2 ICAM2 CCR5 PPBP NEDD4L SOWAHC SPIC ADAMTSL4 RAB20 CD93 PMAIP1 PRM1 HIF1A LIMD2 CCR7 POSTN TNNI3 F13A1 HDAC7 GRAMD2B RAI14 CARMIL1 SEMA4B PLAC8 BGN NTNG2 FGD3 THBD APOBEC1 MFAP4 PAPSS2 LBR SERTAD1 KIT GIGYF1 FANCA SMIM3 CCR2 CD14 CYSLTR2 KCNK13 SLC22A4 SERPINB8 CDO1 PTGS2 TGIF1 MGARP EMP1 SPON1 CCL7 VPS37B GPR162 C1QA VAV3 STXBP5 SLC30A1 IFT25 CXCR4 ADAM19 CREM CD38 CLEC4D SIPA1L2 ETS1 PRXL2B POU2F2 AK4 IL3RA TUBB2A PRPF40B RASGRP4 CYP26B1 PLA1A RASIP1 CACNB1 KCNJ2 SFI1 SNTB2 PLBD1 DNAJB4 HTRA1 CBX4 FNBP1L HBEGF FERMT2 S100A9 KDM6B SH3BP4 HRH2 CSF1 RYBP LPAR6 ECSCR BASP1 UNC13D PVR RAPH1 PLXNC1 IL12B GPR171 ETV3 SOAT2 APOC2 ERRFI1 JDP2 B4GALNT2 GBP1 SLC6A8 TSPAN3 GOLM2 PTP4A3 SLC16A13 TNFSF14 RAMP2 GNB4 SGSH ACE GLA TNFSF15 FOXRED2 FLT3LG SLC25A37 GATM FGL2 AFAP1L1 EID1 SEMA4D BTBD16 RAP1GAP2 GPX3 N4BP2 PARP10 GSTT1 LTB4R IFITM1 PFKFB3 CMKLR1 CDS1 TENT5A KDM3A HES1 TAF7 IL1R2 ARHGAP22 MYZAP TSC22D1 GP6 ANKRD33B SPARC DNASE1L3 CCL3 TCF4 TNFRSF13B AIF1 CNN3 CD83 HK1 VEGFA IL12A KLHL11 TJP1 MEFV PITPNC1 TMEM119 SFXN5 SUSD3 SLC38A2 TSPAN33 ADAM8 BCL2L11 LTA ALDH1A1 ORM2 CP TSPAN8 AASDH TMCC2 EGR1 FCHSD2 RASGRP1 FMO1 RASSF8 B3GNT5 CAVIN2 CALHM2 SMAD3 IFT172 PRKCE IFNAR1 TNFAIP3 B4GALT6 ETV5 PKP3 JARID2 ELL2 USP35 ARID5B SORL1 ELK3 CSRP2 SLCO2A1 LTB GIMAP1 GRAMD1B ECE1 SOD3 ABCA1 TMEM178A ATP8B2 CST7 EMILIN2 LACC1 HDC NLRP3 GIMAP6 GATA2 ENO3 ARMCX3 IL1B RTL5 CYSLTR1 LY6S IRS2 PTPRS ATP10D SASH1 ST3GAL6 BAIAP2 RLF SINHCAF IER5 SIRT1 CD86 LILRA6 OSGIN2 CITED2 CCNL1 GNG2 TMEM100 PHF21A DCLRE1C MED13L LOXL3 DUSP1 SDC1 PPP1R3B BIN1 ATF7IP MSANTD3 ALPK2 CD34 IL10RB PYHIN1 SYNGR1 BCR CASTOR2 ADSS1
Column: 41467_2025_64407_MOESM6_ESM.xlsx-gene_lists_MtB_AM_IM-Unnamed_3

Genes (352): PSMD8 PPARD SLC3A2 PIP4P2 HMOX1 TTN SLC39A4 HPGDS ANPEP ARID3A CTSB SLC43A2 CERK MAP3K20 POMP PRDX1 NR1D2 FBLIM1 MCOLN3 RAD18 CHCHD10 FTH1 HPSE KLHL21 NQO1 TMEM65 SASS6 OSBPL3 FADS1 MYO5A CIPC CA13 PSAP IVD TXLNB RASA3 PHF1 ABCC1 SORD SMPDL3A HACD4 GPNMB MAPK7 PLEKHO1 ABHD3 AOAH TXNRD1 GPX3 MOCOS TNS3 LIPA CXCR1 TUBA1C GSR NATD1 TLR9 BRI3 PILRB CD52 CYRIA AKR1A1 LMTK1 H6PD SLC45A4 CENPQ OSGIN1 ASPNAT GSTM4 GSS VWF PSMD7 DNAJC15 TNIP1 ATP5IF1 OSBPL8 RNF128 CEP128 GPR137B FABP4 HEPH SOD1 OPTN GPR141 MLKL RUSC2 PGAP1 SGSM2 IFIT3 GADD45A PSMB6 AOX1 SELENOW CPEB4 CD93 PTGIR ATF3 PLK2 CARD19 CYB5A MX1 SEMA4D SMIM29 BLVRB MAOA GCLM FTL GLA TUSC1 TMEM51 NLRC5 SERPINE1 TUBGCP4 RRAGD LASP1 SEC24D PTGR1 NLRC3 UBAP1 ZFAND5 ATF7IP2 RILPL2 IKBKE POLQ GAA NHSL3 TECPR1 NINJ1 GGA2 PKM TALDO1 TEF SGPL1 TFE3 PLIN3 CEACAM16 SERPINB9 OXCT1 ACTA2 LST1 ABI3 LRRC27 MGST2 PTPN18 CCDC88A NFKBIB MVK CIAO2B PDXK SAP30 MLLT6 UGT1A7 PLXNA1 KCNJ2 TRPV4 XDH CYP27A1 TCEAL9 TPRA1 HK3 CSTB DPP7 ABCB6 RAB11FIP5 GLIPR1 SLC30A1 ABCA5 ZNF319 PLEKHM2 FNIP2 ABHD4 SLC25A12 TREM2 AMDHD2 CREB3L1 PLPP3 ZWINT OAS3 AGL LRP8 SPDL1 CAPN15 C19orf38 CBR3 SLC7A11 GABARAPL1 CLEC4D CD300A ATP6V1C1 PRR13 LRRC3 ANXA3 HLX SQSTM1 TMEM140 IFIT1 CHPF2 TBC1D16 VEGFB PTAFR COLEC12 SLC48A1 PSMB5 SLC37A2 TIFA ARL8A WDR91 CTSD PSMD1 CUL9 PGD ANK1 IGF1 CD200R1L PPFIBP2 PROCR IL36G PCYT1A CCL3 TRPM2 TRAFD1 RELB STXBP5 ESD CCDC112 GBP4 ACSS2 SAMD4A FYB1 NEURL3 MS4A7 ZNF704 ACSF2 NAGLU SCPEP1 GPR157 ETFRF1 DENND2B ARFGEF2 RIT1 GSTM1 EPAS1 MTFR2 LGMN DNAJB13 TCP11L1 CLCN7 IKBKG HTATIP2 P2RX4 MINDY1 SYT8 CAT ALDOA UNC93B1 ACP5 ALS2CL SOAT1 RBM47 ANXA4 FAM234A EBI3 ITGB2 ME1 RYR1 NAMPT CTSZ SERPINB6 RSAD2 LY9 SLC40A1 LGALS3BP CCRL2 POR SAT1 SLC11A1 ATOX1 NCAPG2 MIF CYFIP2 ATP6V0C ATP6V1A RPL24 PFN2 TNFSF12 AKT1S1 CCBE1 RABEP1 GDF15 UBR4 BASP1 TUBB2A CD63 ABCC5 IL2RG AFP MAFG HASPIN CD82 LRRC14B ARAP1 SLC38A6 FAM219A YPEL5 VAT1 ZRANB3 HIRA RAF1 WBP2 EPHX1 ALDH2 RASA4 CLN8 SOD2 CCDC122 GGT5 FSTL1 TREML2 SDC3 DNAJB2 RIMS3 SRBD1 TRIOBP CREG1 SLC22A4 ARHGAP19 ALAS1 PLEKHM1 TREML4 MARCKS SNX8 LAMTOR4 FABP5 MREG ABCC3 NHP2 UBC GAS2L3 ALCAM GSTA3 PRKCB PLA2G7 RAB7B ARRB1 SRXN1 TMEM256 DIAPH3 PRDX5 IFIT2 GADD45G CD68 SCAND1 TXN
Column: 41467_2025_64407_MOESM7_ESM.xlsx-gene_lists_AM_AMinf_red_oxi_exc-Unnamed_2

Genes (169): NEK2 TRDMT1 ZNF257 TNFRSF21 CHRNA4 TIMM23B DEPDC7 ADAMTS1 GNA15 CTTN RGMA RAPGEFL1 KMT2A LAPTM4A SEM1 ZBTB12 GARIN3 GALNT7 LILRA5 ETV5 GGA1 NEIL3 GXYLT2 KIF23 CHD9 CCDC144A INHBC ADGRB2 KIAA1217 PALLD GAS7 PTGDR2 DST PPM1D MSI2 USP9Y PHLPP1 CORIN RPS4Y1 CD300A AKR1C3 PCGF5 ZNF169 UBASH3B SYCE1 HHIP CCNJ STS RTN4 DNAI3 CD1D COL7A1 PLCH1 EPM2AIP1 CENPV HNRNPK SPCS2 PDE10A HMGB3 PKN2 LYST GPR4 SH2D1A CYP2F1 PPEF1 YWHAQ PTGS1 CEP97 CBX5 CMC2 PHACTR1 ELAVL4 CHRNA3 GLI4 SLC7A3 CD79B ZBTB44 SPRED2 R3HDM2 CALHM5 HOXA10 LDLRAD3 CDC25A WFDC3 UBE2J1 SIRAL2 EIF1AY SIGLEC9 KRTAP5-2 XCL1 HPSE2 TCF7 POU3F4 FBLL1 DNAJC9 TFPI CDK6 FZD1 SMPD3 ITPRID2 SEC14L4 RUBCNL OSBPL5 TSPAN11 BCL11B POMP MBD6 CUBN DLAT CDSN CFAP74 HOXA7 LMO2 PDZD9 AEBP1 H3-3B HOXA9 SORT1 DDX5 CAPSL EPB41L2 DBN1 SP4 EVC2 PELI2 SLC7A11 SOX4 SLC44A5 CCDC83 COL6A3 RUFY2 HTR2A CHSY1 IFT81 OPRPN HNRNPA2B1 GJC1 ANP32A ANOS1 MARCKSL1 MELTF BATF3 ALDH2 H2BW2 QSER1 INPP5B FCGR2C LRRN1 MDM4 DDX3Y GALNT2 ECT2 KDM5D TFF3 KIR2DL4 KIF20B TSPYL4 GPRIN1 PCMT1 GNAQ OR2F1 GOT1L1 ZNF736 SLC22A7 LRRN4 RNFT2 GLIPR1L1 ITIH3 IL4
Column: 41467_2025_64407_MOESM8_ESM.xlsx-gene_lists_MtB_M1_M2-Unnamed_1

Genes (309): PADI2 DNMT3B PLXNA2 GLIPR1 ZNF235 WNK2 CCDC88A EGR2 ADH7 TSPAN13 DDHD1 SLC6A12 NPY RETREG1 MCOLN3 FABP4 PTGR1 SLC4A3 B3GALT2 FBXL2 RASSF8 SFMBT2 APBB2 MTURN GALNT9 MEGF10 LRP12 METTL27 LHFPL2 TYMP OIT3 PLPP3 SRP54 DHRS9 SACK1H PTPN14 IL6ST POGK SLCO4A1 GALNT6 RAI14 CISH SLC39A2 BAIAP2 TMEM150A TST BHLHE41 SYNE1 CTSK VWF NQO1 SNX7 KLF8 IGF1 RASAL1 NUDT12 CIITA SETBP1 SRXN1 PRKAA2 GSTM1 F10 NABP1 ITGB7 SLC6A9 AMZ1 KLF9 LRFN4 MARCHF9 MICAL1 H1-3 CHST3 ANGPTL2 SHC2 ARHGAP6 ARHGAP22 NHSL3 SULF2 MCOLN2 EFR3B PTPRE LAYN FRY MAMLD1 ST8SIA4 SBK2 STAC2 TRIM13 ANKRD24 NDST1 BTG3 CACNA1B FILIP1L ACSS2 KYAT3 ST3GAL1 NOSTRIN LARGE1 CAV1 GSTA4 TM4SF19 BOC ACAP1 DCBLD2 LGALS3 CCBE1 ZNF704 JADE1 IQSEC1 GPNMB DCLRE1B DCSTAMP PIANP ACOT6 CREG1 SGMS2 IL7R GPR137B TMEM151A SYNGR1 TBC1D2 NEDD4L TMOD1 STXBP5 TCHH TXNRD1 GSTM2 KASH5 RAP2A AMPD3 THTPA CLEC7A CALCR ABCC5 VCAN SYNE3 PLEKHA4 DTX4 ORM1 CHST11 TNFSF13 PIR MMP8 HUNK FSD1L LYST RPS6KA2 ADAMTSL5 CD68 WNT9A CAV2 HSPA1L VEGFB PAPSS2 PANX1 PSTPIP2 TJP2 STRBP EFCAB6 PARP16 SGMS1 PCYT1A MFAP3L CTNNB1 PROKR1 CALR3 GPC1 SERPINE2 PDE10A RTN4RL2 DOK7 LRPAP1 XYLT1 AGAP1 ATP6V0D2 CSF2RB IL36R ACP3 TAF9B CELSR3 CLMP ADRA1A RGL3 HIPK2 LIMS2 TUSC1 MRGPRE CEP170B SNTB1 CAT ANKRD55 DENND2A PHLPP1 TMEM62 SLC7A11 CD9 LY75 SRGAP1 DIO2 ARFGEF3 ARTN PIK3CB MREG ITGB8 ADAMTS7 ARHGAP5 SOCS2 CCK FAM181B PTCHD1 PKN3 SLC27A6 MYOF IFI27 P2RX5 GSTA3 IGF2BP2 SLAMF7 MISP3 RFFL AHR TMEM178A SOWAHC CDKL2 B4GALNT2 DAPK1 DOT1L CDK18 CD200 CLEC6A DNAJC28 PLXNC1 SLC43A3 ZNF462 H1-2 ANXA4 EFCC1 MEP1A NHERF2 MAP6 ARAP2 SLC1A2 SERAC1 ATP13A4 ARL5A HSPA4L FBXL5 TMA16 PLXND1 SPHK1 RAB37 NKAIN1 SDR39U1 MAOA ABCG4 OPTN PPFIBP2 ACSL1 RRAGD ZHX2 NCOA4 SPRYD7 NOL3 SLC6A8 TACC2 TMEM154 HTR2A FAM20C SORT1 CYP1B1 BDH1 MKI67 BEST1 PLCB4 ALCAM PLXNA1 ATP2A3 OSBPL8 ABCA5 MALT1 GCLC INHBA IFNB1 SLC30A4 ORM2 DUSP9 ZNF827 ANPEP PAG1 SLC22A4 TRPT1 RGS12 BCL7A DUSP4 GPR68 GCLM MFSD12 RNF144B DACH1 CDKN1C GK5 FAM124A PROM1 DENND11 SLC9A4 MT-ND4L LONRF3 MAGI2 PTAFR
Column: 41467_2025_64407_MOESM8_ESM.xlsx-gene_lists_MtB_M1_M2-Unnamed_2

Paper: PMC12549822 (part 2 of 2)
